Source: Rummagene, which extracts columns of genes from supplementary tables. Genes are given as human symbols even where the study used another organism, and not in the table's order.

Genes (81): AGK ALDH3A1 ASL BIRC2 CALCA CCR2 CDV3 CEBPB CHMP7 CLDN7 CNTNAP4 COL4A4 COX7A1 DAPK1 DNA2 DNASE1 DPYSL2 DUOX1 DYNLL2 GABRA5 GAP43 GATA2 HK3 HSDL1 HSPA1A HTR2B ID2 KCNJ16 KCNT2 KCTD20 LDB1 LEF1 LMAN2 MAGED2 MAP3K20 MEX3B MOAP1 MRPL46 MSH6 MYC NOL9 NRK NTS OR1L4 OXTR PAK1 PAOX PBX1 PGLYRP3 PIF1 PIKFYVE PLA2G4A PREX1 PRKAA2 PSMB3 PSMB6 PTPRN RCN3 RHOB RNF144B RPL15 RPS28 S100A5 SATB1 SCD SCGB1A1 SERPINB10 SHARPIN SLC12A2 SLC16A3 SLC19A2 SLC61A1 SPIB STX19 TAF8 TIMM9 TMEM127 TMPRSS15 TNMD TRIM54 ZBTB25
Column: EMS117977-supplement-Supplementary_Data2.xlsx-6235_preselected_GeneSets-Unnamed_685
Caption: run the final BubbleMap analysis, we used a total of 24 selected gene sets (**Supplementary Data 2**)

Genes (78): ACVR1 ALKBH6 AMH ANGPT1 ANKHD1-EIF4EBP3 AOPEP APOBEC3G ATG16L2 B2M CA11 CCT8 CLEC4D COL13A1 COL4A3 CPZ CR1 CXCL16 CYP2W1 DYNC2I2 EDEM2 EEF1E1 EGR2 EHD2 ERCC6 EREG ETS1 GLRX5 GPHA2 GSKIP GYPC HNRNPA0 IDH2 IGFALS IRS2 KCNN1 KRT24 MAGED2 MAPK8IP1 MLIP MT3 MYO1H NDUFS5 NFE2L2 NIT2 NOP2 NR4A1 OTX2 PALB2 PDZRN3 PIMREG POLR3K PRG2 PRKD1 PRSS50 RASSF3 RNF14 S100A6 SASH3 SGPL1 SH3TC2 SLC6A18 SNRPN SP140L SPINK1 SSBP3 SSH3 SUDS3 SUZ12 TIMM10 TLE4 TMEM67 TNF TNFRSF1B TNFSF15 TNIP3 TRAP1 UTS2R WWC1
Column: EMS117977-supplement-Supplementary_Data2.xlsx-6235_preselected_GeneSets-Unnamed_686
Caption: run the final BubbleMap analysis, we used a total of 24 selected gene sets (**Supplementary Data 2**)

Genes (79): ABLIM1 ACTR1B AGER ANGPT1 ARAF ARAP2 BIRC5 C4B CCT7 CGA COQ8B CORO1A CPOX DACH1 DCAF6 DCHS2 DIPK2A DMRT2 DNAJC10 DOC2B DSG2 FGF21 FGF8 FZD3 GIPR GRM4 HSPG2 IFNA10 IGF2R IL10RB ITGB1 KAT5 KLRK1 LAMTOR1 LRP1B MANF ME2 MED13 MIDEAS NDEL1 NOL8 NRDC OAS3 OXNAD1 P2RY6 PAPSS2 PDGFA PIK3C3 PIP4K2A PPEF2 PRKAG3 PROCA1 PSME1 PSMF1 RAC1 RDH10 RNF20 RUVBL2 S100A7 S100G SNAP91 SNRK SPRR1B SPSB4 STRIP1 THNSL2 THYN1 TJP2 TLE1 TMEM43 TNFRSF11B TNFSF13 TOMM5 TRIM6 UBE2G2 VDAC1 VPS13B WEE1 ZSCAN31
Column: EMS117977-supplement-Supplementary_Data2.xlsx-6235_preselected_GeneSets-Unnamed_687
Caption: run the final BubbleMap analysis, we used a total of 24 selected gene sets (**Supplementary Data 2**)

Genes (80): ABCB7 ALDOA ALG1 ANGPT2 ANK1 ARHGAP17 BIRC3 BLOC1S6 CA11 CALM2 CCDC163 CCDC171 CDH16 CDK8 CRLS1 DAXX DLX1 DST DTX4 EPB41L1 EXOSC8 EYA4 FOXO1 FSAF1 FUNDC1 GALNS GATA3 GJA1 GUCY2F HHEX HLA-DQA1 HLA-DRB4 HOXA5 HYAL1 HYAL3 IL12RB1 IL21R KCNQ2 KIT MED24 MOAP1 MXRA8 NCOA5 NCSTN NDUFC1 NKX2-2 NPSR1 NTRK3 OR1G1 OSTC PAQR4 PEX5L PITPNM1 PNPO PNPT1 PPP1CB PSCA PSMB11 PTGER1 PXK RAC2 RBFOX2 S100A7A SELENOS SELP SEMA7A SLC1A5 SRPK3 STK4 SUSD4 TAB3 TMBIM1 TMC1 TNKS TRAF6 TRERF1 TXNDC12 TYMS VIP WBP1L
Column: EMS117977-supplement-Supplementary_Data2.xlsx-6235_preselected_GeneSets-Unnamed_688
Caption: run the final BubbleMap analysis, we used a total of 24 selected gene sets (**Supplementary Data 2**)

Genes (79): ABCC9 ACAD8 ACOX3 ACTR3 ADRA2A ALDH1A3 AMER2 ANGPT4 ATP6V1G2 BLOC1S2 BRIP1 C8G CADPS CCL11 CDKL5 CDX2 CENPE CLDN15 CLEC4G CRADD CTNNAL1 DAGLA DBX2 DNAAF1 DNAJC5B EGR1 EIF3I EPHB3 FAM111A FAXDC2 FUNDC1 GRIA2 HNF1A HPGDS HRAS HS6ST1 HSPA5 HSPH1 IRX3 IRX4 KCNN3 KTN1 LMNB2 MAP2K1 MAZ NAPG NDUFS6 OPRK1 OR1E2 PA2G4 PARD3B PECR PHYKPL PKD2L1 PPP5C PTCD3 PTPRC RAF1 RCSD1 RPP21 SCAP SERTAD1 SHISA5 SLC11A1 SLC12A5 SLC15A3 SLC2A9 SNW1 SOX2 SPAG9 ST3GAL6 SYNDIG1 TWF2 U2AF2 UBE2H UBE2O UBQLNL UBXN1 XDH
Column: EMS117977-supplement-Supplementary_Data2.xlsx-6235_preselected_GeneSets-Unnamed_689
Caption: run the final BubbleMap analysis, we used a total of 24 selected gene sets (**Supplementary Data 2**)

Genes (79): ADAMTS9 ADRB2 ANGPTL1 ANKH ANTXR2 APOE APP ATP6V0C BAIAP2 BCAR1 BDH2 BEX4 CALCR CCR7 CHCHD10 CLDN7 CLNK CLU CREB3 CRK CXCR4 DACH2 DEFB107B DPF3 DPYSL5 EMC1 EYA1 FAM131A FAS FEZ2 GCAT GDE1 GJB5 GNMT GOT1 H2AC14 HTR1E IGLL1 JAK2 LASP1 LRAT MAEA MAP4K2 MBNL2 MLKL MRPS26 MSL2 MYO19 NF1 NOTCH2 NPM3 OR1E1 P2RX1 PATJ PHF23 PIK3R6 PNLIPRP1 POU2F1 PRNP PTCD1 PTGR2 RASGRF1 RRM1 S100A8 SETD6 SLITRK1 SNTB1 SP3 STAC2 STK39 STX6 TCF4 TFB1M TINAGL1 TNF UBE2B VCL VSIR WDR81
Column: EMS117977-supplement-Supplementary_Data2.xlsx-6235_preselected_GeneSets-Unnamed_690
Caption: run the final BubbleMap analysis, we used a total of 24 selected gene sets (**Supplementary Data 2**)

Genes (80): ALDH9A1 ANG ANGPTL2 BDH1 C3AR1 CCDC85B CCDC87 CCKAR CD300LD CDC42EP3 CDK7 CEP57 CFAP126 CFL1 CNIH3 COL9A3 CSGALNACT2 CTNNA1 CYP27B1 DIO1 DNASE2B DNM1L DPP7 DZIP3 ELOVL1 EXOC4 EYA2 FGF11 FHL2 GNAO1 HMOX1 HNF4A HOXD3 IGF2R IL12A IL6R ITGA8 KCNH8 KCNJ11 KRTAP1-3 LEP LRP4 LRRC3B MAL MYBBP1A NR2F6 OR52N2 PAIP1 PALM2AKAP2 PBX3 PDLIM3 PDXK PPARGC1A PROC PSMC6 PTPN3 PYCARD RAD9A RARRES2 RASGRF2 RBL1 RPL23 RPL35 S100A9 SH3BGRL3 SKAP1 SLC30A2 SNAP91 SOD1 SP4 SP8 SPEG SPPL3 SSR1 STAMBPL1 TDRD7 TPBG TPCN2 TSNAX UEVLD
Column: EMS117977-supplement-Supplementary_Data2.xlsx-6235_preselected_GeneSets-Unnamed_691
Caption: run the final BubbleMap analysis, we used a total of 24 selected gene sets (**Supplementary Data 2**)

Genes (78): ABL1 ADCY2 ADNP2 ALDOA ALOX15 ANGPTL3 ANO6 AZU1 BMP2K BMP4 BTG2 C1RL CADPS CAMKMT CCNJL CD5 CENPO CLN3 COA7 COMMD3 COX6A1 COX7B2 CRHR1 CXCL11 CXCR3 EFNA1 ELK3 EYA1 FAM8A1 FBXL22 FGF13 GRM2 GSDMD HEXIM1 HOXA9 HRH4 ITIH6 KCND3 KCNF1 KCNK3 LDLRAD4 LNX1 LY96 MAFF MDFIC MPC2 MRPL16 MUC5AC NCK1 NDP NOD1 NOP58 OPN4 PANX1 PBX3 PCDH1 PDK1 PFKFB4 PLTP POLR1G PPID PTGER3 QDPR RAB35 RHOB RPL9 RRP1 S100B SDF4 SLC25A47 SLITRK3 STAMBPL1 STARD3 STEAP3 SYNE3 SYT6 TMSB4X TONSL
Column: EMS117977-supplement-Supplementary_Data2.xlsx-6235_preselected_GeneSets-Unnamed_692
Caption: run the final BubbleMap analysis, we used a total of 24 selected gene sets (**Supplementary Data 2**)

Genes (79): ADCY8 AGO1 AGTR1 ANGPTL4 ANKRD17 ATP7A AXIN1 CASP8 CD55 CLEC3A CPA2 DCTN4 DDN DDX24 DEGS1 DGAT2 DHRS1 EPS8L2 EYA2 FCN3 FRG1 FUT4 GATA3 GLRX5 GNB4 GPC3 GRIA3 HLA-DPA1 HSP90AA1 HSPD1 ITPKB ITPRIPL1 LEMD1 LRMDA LYRM7 MAN1A1 MAP1LC3A MOB3C MRPL10 NKAPD1 NME3 NMRK1 NOTCH1 NPTN NUP37 OR2H2 P2RX4 P4HA1 PCYT1B PTGDS PTK2B PYCARD RANGAP1 RP2 S100G S1PR4 SCFD1 SHF SLITRK6 SMDT1 SP7 SPEF2 SRP9 STK26 TCEAL4 TCEANC2 TGFA TGM4 TLR10 TMEM138 TNFRSF10B TUBB6 UBE3A VAT1 VEGFB VEGFD VMO1 ZNF681 ZZEF1
Column: EMS117977-supplement-Supplementary_Data2.xlsx-6235_preselected_GeneSets-Unnamed_693
Caption: run the final BubbleMap analysis, we used a total of 24 selected gene sets (**Supplementary Data 2**)

Genes (78): ABCC4 ACO2 ACTR2 ADGRF4 ALOX12 ANGPTL5 BAP1 BLVRA BMP4 C12orf57 C4BPB CD19 CD2AP CEACAM1 CMC1 DNAJC9 EDNRB EML1 ENDOG EPC1 EYA1 FCHSD2 FDX2 GAL3ST1 GGA2 GIT1 GLUL GUCA1C HIPK1 HOXA1 HOXD4 HSP90AB1 HSPA8 ICMT IFNB1 IGFBP1 ITGB6 KLHL17 MAGI3 MET MILR1 MYLK2 NAT1 NECTIN1 NR3C2 NSD1 PCDHGB2 PDCD1LG2 PDLIM7 PFKP PTH1R PUM1 RBIS RXFP1 S100A13 S100P SACS SCIMP SEL1L3 SIRT1 SIRT3 SLC39A4 SLITRK5 SNCA SNX3 SNX31 SOCS3 SPEG SSR1 STOX2 SUOX TESMIN TGM5 TNFSF11 TPK1 TULP3 VASP XRN2
Column: EMS117977-supplement-Supplementary_Data2.xlsx-6235_preselected_GeneSets-Unnamed_694
Caption: run the final BubbleMap analysis, we used a total of 24 selected gene sets (**Supplementary Data 2**)

Genes (79): ABCE1 ADCY6 ALDOC ALKBH5 ANGPTL6 ASGR2 BRK1 BTG1 C11orf71 CABP7 CCNO CDK5R1 CLDN1 CLMN CNKSR1 CNN1 COX7A1 CRACR2B CSDE1 CSF1 CYFIP2 DRC9 DRD1 DUOX2 ERO1A FCHSD1 FLOT1 GART GGT7 GNPAT HEYL HFE HMGN2 HTR5A HTRA2 KCNH5 KIF5C KRT14 MAD2L1 MAGI2 MAP3K12 MCUR1 MIER2 MYC NPS PACSIN1 PARK7 PDE1B PITPNC1 PKP2 POFUT1 PPA2 PPIA PPP1R16B PRAF2 PRB3 PSMB7 RANGAP1 RSPO3 RTTN S100Z SFXN2 SLC38A3 SLITRK5 SNTB1 STRA8 TCF7 TGFB3 TIMM9 TNFSF18 TPM3 TRPM1 TYSND1 UFSP2 VPS18 WDR44 WNK3 WNT3A ZNRF2
Column: EMS117977-supplement-Supplementary_Data2.xlsx-6235_preselected_GeneSets-Unnamed_695
Caption: run the final BubbleMap analysis, we used a total of 24 selected gene sets (**Supplementary Data 2**)

Genes (77): ABI2 ANGPTL7 ARHGEF7 ATAD3A BLVRB CASP1 CCDC185 CCND2 CD14 CD44 CLEC7A CNOT11 COPZ2 CTDNEP1 CYP3A7 DDX11 DOCK8 DSN1 FAM13B FAM81A GGTLC1 GPR15 H4C2 HNRNPL HSP90AB1 IFIT1 IFNA13 IMPDH2 KMT2A LAMTOR5 LAPTM5 MACO1 MRPL14 MYL9 MYO18A NFIA NKD1 NR4A3 OPN1LW PALM PALM3 PBRM1 PCDHGC3 PCYOX1 PDE4B PDLIM3 PGLYRP2 PNPT1 PSRC1 PTGER4 RB1CC1 SCAF11 SCUBE1 SLC13A1 SLC26A3 SLC31A1 SLC39A12 SNRPG SNX1 SNX2 SOX15 SRSF6 STIP1 STK25 SUCLA2 SURF1 SV2B TAC1 TEAD4 TFAP4 TIMM17A TNFRSF18 TNNC2 TSGA13 U2AF2 ZMYND12 ZRANB1
Column: EMS117977-supplement-Supplementary_Data2.xlsx-6235_preselected_GeneSets-Unnamed_696
Caption: run the final BubbleMap analysis, we used a total of 24 selected gene sets (**Supplementary Data 2**)

Genes (77): ABHD5 ANGPT2 ANO6 AQP1 AREG C4BPA C6orf89 CAMK2B CCL15 CDK2 CFAP61 CFAP73 CHST15 DCBLD2 DHFR DSC1 EIF4H EMILIN1 EPO ERAP2 ESRP2 FES FFAR3 FIG4 FOXO4 FZD6 GNB1L GOT1 HOXC6 IDE IL1RN KCNG3 KITLG KPNA4 KRT4 LAMC1 LFNG LTAP1 MCU MRI1 MTFR2 MTMR14 MYL3 MYO9B MYOM1 NFIB NKG7 NOX1 OPN1SW PABPC5 PARL PDLIM7 PIAS3 PIGP PKN1 PPM1E PPP1R1B PPP2R1B PRAF2 PSMB1 RFXAP RGR S100A9 SCUBE2 SH3BGRL3 SLC25A37 SLC6A3 SORD SYCN TMEM256 TRPC1 TSPAN13 WDFY3 WFDC5 WIPF2 ZC3HAV1 ZDHHC5
Column: EMS117977-supplement-Supplementary_Data2.xlsx-6235_preselected_GeneSets-Unnamed_697
Caption: run the final BubbleMap analysis, we used a total of 24 selected gene sets (**Supplementary Data 2**)

Genes (79): ALOX12 ARL6 ART4 ARTN BAZ2A BDNF BIRC6 CACNB3 CATSPER3 CNOT10 CORIN COX5A FCGR1A FOXI1 GAR1 GRAP2 HOXC11 HRC IFI44L IFNA16 IGF2R IL10 IL1RAPL1 IL27 INO80D IRF4 KCNAB2 KCNH3 KLF14 KLRC4 MIOX MMP13 NAALADL2 NCALD NDUFV3 NFATC1 NOL3 NUDT6 OCIAD2 ONECUT2 OR5L2 PALB2 PEAK1 PNKD PRKAB2 PTAFR RAMP1 RARA RBM47 RETREG1 RGS1 RIN2 RNF222 RPS14 RRAGA SCUBE3 SEMA3E SESN3 SHC1 SIRT1 SLC25A30 SLC2A8 SLC35D4 SNRPA1 STARD3NL SYNC TBC1D14 TBC1D8 TBL1X TCERG1 TFAM TFAP4 TGFBR3 TIMP1 TMEM175 TNFSF11 TRAPPC3 USO1 ZP3
Column: EMS117977-supplement-Supplementary_Data2.xlsx-6235_preselected_GeneSets-Unnamed_698
Caption: run the final BubbleMap analysis, we used a total of 24 selected gene sets (**Supplementary Data 2**)

Genes (75): ABCE1 ADAMTS5 ADCYAP1 AMER1 ARHGEF7 ATP13A2 BDNF C8A CCDC42 CCDC85B CD8B CHM CMTM8 CNPPD1 CREM DDX3X DLX2 ECI1 ELK4 EMC8 EXOSC5 FOLR1 FOXF1 GNA13 GPR162 HIC1 HILPDA HOOK3 HOXC4 ICAM2 IFITM3 IFT81 IGFBP7 IPO7 ISL1 ITIH3 KPNA3 LGALS1 LPAR6 LRPPRC MAP1A MGMT MRI1 MRPL15 MRPL57 NDUFC1 NFKBIZ NOS1 NPY5R OCIAD2 OR4A47 PACRG PACSIN3 PFKFB3 PI4KB PNMA8B PRKD1 REC8 RGS2 RIPK4 RPLP0 SFRP1 SHFL SIN3A SOX2 SYTL1 TAB3 TBL1Y TET2 TMEM8B TMF1 TRPV4 USP4 VDAC3 VDR
Column: EMS117977-supplement-Supplementary_Data2.xlsx-6235_preselected_GeneSets-Unnamed_699
Caption: run the final BubbleMap analysis, we used a total of 24 selected gene sets (**Supplementary Data 2**)

Genes (75): ACO2 ADH1C ALKBH5 AMBP ANAPC10 ANTXR2 BMP10 C2CD3 C9orf78 CCKAR CCL28 CD209 CD2BP2 CDKN1C CHRM4 CHRNE COX7A1 CSRP3 DHRS7C DLL3 DYNC1H1 EDEM2 F7 FAS FCGR3B FSAF1 GGT7 HINT1 IDI1 IFI35 IFNA17 IGF1R IL12B IL15 KCNA2 LYPLA1 ME3 MFSD6L MPV17 MRPL40 MRPS18C MX1 MYCL NCAM2 NCOA6 PGAP1 PIP5KL1 PRDX3 PROM2 PSMD6 PTK2 RAPGEF5 RBM8A RGS4 RNF7 RUSC1 SFRP2 SH3BGRL3 SMARCAD1 SOX4 STT3B SYNDIG1L TACC2 TACSTD2 TEF TMEM88 TNFRSF8 TNNI2 TNPO3 TPR TPX2 VAMP7 WDPCP ZNF496 ZYX
Column: EMS117977-supplement-Supplementary_Data2.xlsx-6235_preselected_GeneSets-Unnamed_700
Caption: run the final BubbleMap analysis, we used a total of 24 selected gene sets (**Supplementary Data 2**)

Genes (76): ABCA9 ACTN1 ACVR1B AGTR2 AOAH ASS1 BCKDHA BGLAP BMP15 CBS CCDC85B CDH9 CHMP2B CHRNB2 COL6A3 COPS9 CRYM CSNK2B CST6 CX3CR1 CYLD DCTN5 DIO2 EP300 ERG EVA1A EXOSC3 FNDC8 G6PC1 GLRA3 GNAI2 H2BC15 HAVCR2 HSPE1 IFIT1 IGBP1 IL10RB IL17A IL6R ITIH6 KLHL5 KRT85 LILRB2 LRRTM2 LYN MLIP MYH2 NUP153 ODC1 PARM1 PARP9 PCBD1 PCSK1 PGLYRP1 PPP1R26 PTGR3 RAPGEF4 RAPGEF6 RBM4 RGCC RGS7 RIGI RLIM SFRP4 SMCHD1 SMPDL3A SOWAHA SPOCK2 STK11 TALDO1 TBXA2R TIMM8A TNFRSF1A TPT1 WNT3A ZDHHC2
Column: EMS117977-supplement-Supplementary_Data2.xlsx-6235_preselected_GeneSets-Unnamed_701
Caption: run the final BubbleMap analysis, we used a total of 24 selected gene sets (**Supplementary Data 2**)

Genes (76): ABCA1 ASPNAT ATAD3B ATP1B1 ATP6V1B2 ATP8A1 BCL6 BMP2 C12orf56 C1S CBX7 CDCA7 CETN2 CHRNA6 CYP4F8 EMC7 F2 FOXK2 GAL HERPUD1 HIBADH HPN HSPBP1 ICOSLG IFNA4 IL23R INO80C JUND KCNA5 KCNE3 KCNN3 KCTD2 KRT85 L2HGDH LGALS3 LRRC28 LTBR LY6G6C MAPK13 MARK4 NDRG1 NFKBIL1 OXNAD1 PDCD6 PGLYRP2 PIGK PIP4K2C PLEKHF1 PPIH PPP5C PRKCG PTGER2 PYDC1 RARA RBKS RDH14 RGS12 RNASET2 RPL36AL RTBDN RUNX1 SFRP5 SHOX2 SLC44A1 SMG7 SQOR SRF TAP2 TMEM182 TMX3 TOP3A UBE3A UFM1 UGT2B10 UQCC3 ZNF641
Column: EMS117977-supplement-Supplementary_Data2.xlsx-6235_preselected_GeneSets-Unnamed_702
Caption: run the final BubbleMap analysis, we used a total of 24 selected gene sets (**Supplementary Data 2**)

Genes (75): ABCB10 ABTB2 ALDH1A3 ASH1L ATP5F1D B4GALT2 BDH1 BMP3 CHRNA9 CMTM6 CREBL2 CRY1 DAAM1 DCX DST ELK3 EVA1A FCGRT FOXO3 GABARAP GMNN GNMT GPRC5C IL1B IL2RA ILF3 KIF25 KNG1 LAMA2 MFAP4 MIF MLXIP MON1B MRPS2 MTHFD1 MTHFR NBL1 NUCKS1 NUDT5 OPRD1 OR52E1 PATL1 PAX5 PDK4 PHF19 PMVK POLE4 PSMD1 PTPN1 QSOX2 RAB2A RHO RPS8 SACM1L SCAMP3 SEC31A SELE SHH SLC35B2 SMC1A SRC SRSF7 STON2 SYNDIG1 SYNE1 SYVN1 TEAD4 THAP11 TIPRL TMEM150C TOMM20L TOMM7 TRIB3 TRMT6 WASHC5
Column: EMS117977-supplement-Supplementary_Data2.xlsx-6235_preselected_GeneSets-Unnamed_703
Caption: run the final BubbleMap analysis, we used a total of 24 selected gene sets (**Supplementary Data 2**)

Genes (74): ABCB10 ACADSB ACSF3 ADGRG6 AHNAK2 ANGPT4 AP1G2 APCS ARPC1A BMP4 CCK CCL2 CD1D CD226 CIAO1 COA5 CTNND1 CYP4F12 DDB1 DDX51 DHRS2 DPF3 EFTUD2 EIF3K ENTPD2 EPB41 EPOR FNDC8 FOXO3 FXN GHRL HOXA3 IL6 INO80 KLF3 MAPK1 MCM6 MED27 MFRP MRPL45 NEFM NME1 NPY NUDCD2 OXR1 PAFAH1B1 PCK1 PDE1A PDE4D PI16 PIGR PIK3AP1 PKD2 PRPS1 RAB7B RAVER1 RCHY1 RLN2 RPS12 S100A8 SIKE1 SMO SOCS2 SPTBN2 SYNE2 TACO1 TAP1 TCHH TDO2 TERF1 TREX1 TUBB6 USP15 ZBTB38
Column: EMS117977-supplement-Supplementary_Data2.xlsx-6235_preselected_GeneSets-Unnamed_704
Caption: run the final BubbleMap analysis, we used a total of 24 selected gene sets (**Supplementary Data 2**)

Genes (76): ADH5 AKAP1 ALPI ASPH ATAD3A ATG4B ATP6V0C ATP6V0E2 B3GALT2 BMP5 C6orf89 CAMK2B CAPN2 CCND1 CCND2 CDK20 CFB CHCHD7 CPT1A CREBRF CRHBP DMTN EDARADD EFNB3 EIF2AK3 EIF2B4 FBN2 FKBP4 GABRA5 GBX2 GDF7 GRIN2D HLA-A HLA-B HTR1B IER2 ITCH ITPRIP JUNB KCNS3 KIT KITLG KNG1 KRTAP24-1 LGALS14 LMNA LRRC41 LTC4S MPP3 NDUFB8 NEU1 NFIX NTPCR PENK PID1 PITX2 PLOD3 PRKACA PSMA8 RAB11FIP5 RAD51B RAF1 ROCK1 RTKN S1PR3 SLC30A7 SPINK1 SYT4 TADA1 TCHHL1 TDRD12 TOE1 TYRP1 WLS ZBTB46 ZNF302
Column: EMS117977-supplement-Supplementary_Data2.xlsx-6235_preselected_GeneSets-Unnamed_705
Caption: run the final BubbleMap analysis, we used a total of 24 selected gene sets (**Supplementary Data 2**)

Genes (74): ACTRT1 ANKMY1 BMP6 C19orf12 CALD1 CAVIN3 CDK16 CHMP3 CRIPTO CSF1 CTSC CWC25 DEFB103B DSG2 EFNA1 GABRA6 GATB GGPS1 GGT5 GJA1 HCST HMGCS2 HOXA5 IFIH1 IKBKG IL18 IMPDH1 ITGB3 KCNC1 KLF8 KPTN LST1 LTBP1 MAP1A MDGA1 MSANTD2 MUTYH MYO1D NDP NECTIN4 NEDD4L NPTX1 NUP153 OPN1SW OR52A1 PATJ PDE4A PER1 PIEZO1 PLS1 PRKCG PRKCH PYROXD1 RAB1A RBX1 REXO2 RFX6 SECISBP2 SLC12A6 SLC38A10 SLC39A14 SMAD3 SMG1 SRSF9 TDRKH TMEM150A TUBB2A WASL WFS1 WIPF3 XBP1 ZC3H15 ZKSCAN8 ZNF296
Column: EMS117977-supplement-Supplementary_Data2.xlsx-6235_preselected_GeneSets-Unnamed_706
Caption: run the final BubbleMap analysis, we used a total of 24 selected gene sets (**Supplementary Data 2**)

Genes (76): ABCE1 ACTR2 ADCY6 ADRA1B AMIGO1 ATP2B1 ATP6V1E1 BIN1 BMAL1 BMP7 CACTIN CCL7 COL12A1 COX4I2 COX6A1 CPNE8 CSF3R DAB2IP DCX DDIT4 DEFB104A DRD3 EFNB2 FCGR2B FDX2 FGR FOXJ1 FTH1 GAPDH GAS2L2 GJD3 GPR12 GTF2A2 H1-3 H3-3B HAPLN1 HCAR1 HOXA1 HOXA6 HTRA3 ISOC1 LRG1 METTL16 MRPL36 N4BP1 NELL2 NR3C2 OR11L1 OR2W3 OTULIN PECR PIGZ PIK3C2G PIK3CB PROCR PTGER3 PTTG2 PYCR3 RAP2A RASSF4 RIPK2 RNPEPL1 RPS6KA1 SLC1A3 SLC4A1 SLC6A15 SNCA TCEANC2 TENM3 TGFA TMEM151A TMEM163 UBALD2 WRAP73 XRCC1 ZNF280D
Column: EMS117977-supplement-Supplementary_Data2.xlsx-6235_preselected_GeneSets-Unnamed_707
Caption: run the final BubbleMap analysis, we used a total of 24 selected gene sets (**Supplementary Data 2**)

Genes (76): ADHFE1 AQP5 AVPR2 BMP8A CACNB4 CAST CCL3 CEPT1 CLASP2 CLIP1 CLXN COL15A1 COL8A1 COPB2 CRY1 CTSG CYP26A1 DEFB110 DNAAF5 EPB42 ERRFI1 FGF20 GNL2 GPRC5B HHEX HOXA2 IL17A IRX5 LECT2 LPL LRRC42 MAF MAP10 MAPK12 MAST3 MGLL MMP3 MRC1 MYBPC2 NCKAP1 NECTIN1 NFYB NRIP1 NRTN P3H3 PAPLN PIK3C2B PRDX3 PSMA4 PSME4 PTPN2 PTPN5 RAB35 RAD51D RARG RPS6KA2 SLC35B3 SORCS3 SYTL2 TCOF1 TENM4 TEX261 TGFB1 THUMPD2 TMEM102 TPSAB1 TSHB TUFM UBC UBXN1 UCP1 UQCRC1 VCAN VSIR YAP1 ZNF79
Column: EMS117977-supplement-Supplementary_Data2.xlsx-6235_preselected_GeneSets-Unnamed_708
Caption: run the final BubbleMap analysis, we used a total of 24 selected gene sets (**Supplementary Data 2**)

Genes (74): ADCY6 BCL7A BLOC1S1 BMP8B CARMIL2 CCHCR1 CD2AP CDKL5 CLEC1A COLEC12 CTLA4 CTNNA2 CYBA CYP2J2 CYP39A1 DCAF13 DKKL1 DLL4 DMP1 DMTN DNAAF19 DNAI1 DNAJA4 EHD4 ERCC5 FKBP11 GGT5 GIP GPATCH2 GPR179 H3C4 HCFC1R1 HLA-DMA HNF1B HOMER1 HOXA3 HSPB7 IGLL5 IVNS1ABP LTA4H MAP2 MAP2K6 MARVELD1 MICAL1 MSH2 MXD4 NDUFB6 NECTIN2 NLRC4 OR2AP1 OR51E2 PALMD PHTF1 PIK3CB PMCH PMPCA PSMA6 PTHLH RMC1 RNF121 ROGDI RPS6KA3 SCOC SEL1L SEMA3B SFRP1 SLC30A8 SS18L2 STAT5B SYT6 TAS2R41 TEX2 TGFB2 UBA7
Column: EMS117977-supplement-Supplementary_Data2.xlsx-6235_preselected_GeneSets-Unnamed_709
Caption: run the final BubbleMap analysis, we used a total of 24 selected gene sets (**Supplementary Data 2**)

Genes (74): ADGRE1 AGPAT5 ATP1A2 BCAS3 BDKRB1 BRINP2 BUB3 C16orf89 CACNB3 CAPN2 CBY1 CCDC85B CCNL1 CDC37 CHRNA6 CLCN4 COL4A4 CREB3L2 CRISP1 DGKH DHRS7 DNASE1 EIF2B3 FAM81A FAR1 FAU FSCN3 GGT7 GPR149 GRIFIN HNF1A HNRNPU HPRT1 HSD11B2 HSP90AB1 IFNB1 IL6ST ITGB5 MAPK9 MFAP2 MRPL2 MZT1 PDPK1 PIK3R6 PPP2R1B PRDM16 PRPF38B PSMD1 PTPRK PXYLP1 RAD51C RPS29 RUNX1 SCARF1 SDHA SOBP SSBP3 STAC2 STX6 TCF7 TCF7L2 TEX35 TGFB3 THEM4 TLR6 TNS1 TOMM40 TSPAN9 UBL4A USE1 VAMP8 WDR43 ZBTB9 ZC3HAV1
Column: EMS117977-supplement-Supplementary_Data2.xlsx-6235_preselected_GeneSets-Unnamed_710
Caption: run the final BubbleMap analysis, we used a total of 24 selected gene sets (**Supplementary Data 2**)

Genes (76): AK4 AMBRA1 ASCC2 ATF5 ATP5F1C BDKRB2 BMP6 BRINP3 C1orf216 CALCOCO2 CAPNS1 CASP8 CCL14 CCR1 CCT5 CD2AP CDCA7L CDKN1A CHST8 CMKLR2 COL4A3 DAB2 DBNL ELAVL2 EPAS1 EXTL3 FMO1 FOSB GPANK1 GPR63 GPR85 HOXA9 HTR2C IFNA4 IL13 IL17B LAP3 MDH1 MRPS34 MS4A6A MTG2 MYO9A NAALADL2 NEUROD2 NF1 NFAT5 NHERF1 OPTN P2RX4 PARK7 PDYN PGM3 PHLDA1 PIM1 POLE PPP1CB PPP3R1 PREX2 PTGES2 PTHLH RC3H1 RNPS1 SCN1A SMIM43 SUCLG1 TCF4 TEX52 THPO TM2D1 TNFAIP6 TRIM25 TSC1 TSLP UBL4A ZNF35 ZNF618
Column: EMS117977-supplement-Supplementary_Data2.xlsx-6235_preselected_GeneSets-Unnamed_711
Caption: run the final BubbleMap analysis, we used a total of 24 selected gene sets (**Supplementary Data 2**)

Genes (76): ABCD1 ALDH7A1 ALS2 ARL4D BACH1 BDNF BTC C1QTNF7 CD300LG CDON CHCHD7 CLEC4A CNOT3 CSNK2A1 DEFA3 DEFB106A DHRSX DNMT3B EEIG1 EFEMP1 FBXO36 FGR FLT1 FSCN2 GATA3 GPR132 GRB2 HIKESHI HMBS HPX IFT25 IL17RA KCNB1 KRT25 LAIR1 LDLRAP1 MAP2K1 MAP4K4 MIDEAS NFKBIL1 NHERF1 NNT NR1D1 PCK2 PHB1 PLA1A PLA2G5 POLH RAD51D RBBP5 RCN2 RDH5 RNF14 RPL37 RPL4 RUVBL1 SAA1 SEPHS1 SLC7A3 SNAPC3 SOX9 SUMO2 SWAP70 TBC1D1 TCF7L1 TFEC TFR2 TMEM65 TNF TNIK TRPC4 TSLIG3A UBE2D2 UMPS WDR1 ZNF609
Column: EMS117977-supplement-Supplementary_Data2.xlsx-6235_preselected_GeneSets-Unnamed_712
Caption: run the final BubbleMap analysis, we used a total of 24 selected gene sets (**Supplementary Data 2**)

Genes (76): AKAP12 AMHR2 ANXA6 ARPC2 AXIN2 C1QTNF9B CALCA CDC42EP3 CFDP1 CPOX DCN ELAVL4 EMSY EPHX2 FADD GAB2 GATA6 GFOD2 HNF1A HNRNPH3 HOGA1 HSD17B7 HSPE1 HTRA2 IMPDH2 IRF1 ITGA1 ITM2C KCNAB3 LCP2 LMTK2 LTBP1 MT1X MYO6 NAPRT NASP NCDN NCF4 NCOA6 NEXN NFE2L2 NINJ1 OR5M8 OTOG PAQR7 PARL PLAGL1 PPID PPP1R15B PRDM13 PSMA6 PSME2 PTK2 PTPN1 PTTG1IP RIBC2 RUNX3 SCT SFPQ SLC16A8 SLITRK4 SP1 SSU72 STK10 TBX21 TEX101 TGFA TMBIM6 TNFSF10 TNRC6B TNS4 TSC2 UHRF2 UPK3A USH1G ZFHX3
Column: EMS117977-supplement-Supplementary_Data2.xlsx-6235_preselected_GeneSets-Unnamed_713
Caption: run the final BubbleMap analysis, we used a total of 24 selected gene sets (**Supplementary Data 2**)

Genes (76): AIF1L ALOX15 APOH BORA CACNB4 CBLN1 CDK12 CFL2 CGAS CLTB CMKLR2 COQ4 CREB5 CREBRF CTPS1 CTSK DDR1 DHRS9 DUSP1 EFHC1 FAM53B FANCF FGGY FKBP1B FPR1 GLRA2 GNB1 GPBAR1 GTF2E1 HLA-F HNRNPDL HNRNPK HSP90AA1 ICAM2 IFI44L IFITM3 INTS13 KCNA2 KCNQ1 KRTAP3-2 LRFN5 LYNX1 MBP MED13 MSX2 NKX6-2 NPHS1 NR1H2 PFDN6 PHF23 PIM3 PLBD1 PML POLR3K PPP1R3D PSME4 PUS1 RASL10B RDH11 REEP2 RETREG2 RNF13 RUNX2 SASH1 SCTR SERPINE1 SLC25A44 STOML2 SYVN1 TEX261 TGFB2 TMEM256 TNFSF11 TXNDC17 ZNF680 ZNF687
Column: EMS117977-supplement-Supplementary_Data2.xlsx-6235_preselected_GeneSets-Unnamed_714
Caption: run the final BubbleMap analysis, we used a total of 24 selected gene sets (**Supplementary Data 2**)

Genes (76): ACVR1C ADAM17 ADGRG2 ALDH5A1 ARL1 ARPP21 ATP1B1 ATP1B2 CARD9 CBLN2 CCDC71L CCL14 CCL2 CD79B CDH11 CDK1 CEP290 CH25H CLDN20 CLDN3 COA6 CSTF1 DMD DUS3L EVA1A FAM89B FEM1C GBP1 GCDH GLMP GNG10 GPI GPR3 GRIK5 GRSF1 H2BC12L HOXD8 HSPD1 KCNC1 KRTAP2-1 KTN1 LINGO2 LRFN3 MICOS13 MLST8 NAP1L3 NFKBIA NUDT10 OLFML2A P3H2 PALM PISD PITX1 PLCE1 PLEKHA5 PLLP PPM1A PSMD1 PTEN PTPN6 RARA RBBP7 RBCK1 RFTN1 SIPA1 SKAP1 SLC39A10 SMR3A SOAT1 SP6 TCP1 THEM6 TNFSF12 WIPF1 ZEB1 ZSCAN20
Column: EMS117977-supplement-Supplementary_Data2.xlsx-6235_preselected_GeneSets-Unnamed_715
Caption: run the final BubbleMap analysis, we used a total of 24 selected gene sets (**Supplementary Data 2**)

Genes (74): ABCA5 AMBP ASS1 BCL7A BTBD10 C1QBP CACNA1D CACNA2D2 CBLN3 CCL3 CD274 CD6 CHRNA5 DENR DGAT2 EEF1G EIF2A EIF3G EWSR1 F3 FAM76A FBRS GALNT10 GCNT2 GHITM GOLGA8B HTATIP2 IDO1 IFNG INSM1 KATNAL2 KCNK12 KCTD17 KLF12 LCE1C LGI4 MEFV MNAT1 MPPED2 NAT2 NDUFAF2 OR1E2 PARG PCF11 PELI1 PKM PLET1 POLA1 PRDM12 PRSS8 RAB5C RAD51 RPS6KA5 SFXN3 SLC25A16 SLC25A39 SLC31A2 SLC39A6 SLC6A4 SNX30 SPA17 STAT5B STK38L SYP THAP3 THNSL2 TMBIM4 TMEM184B TNFSF13 USP1 VSX1 XRCC4 ZHX1 ZNF385C
Column: EMS117977-supplement-Supplementary_Data2.xlsx-6235_preselected_GeneSets-Unnamed_716
Caption: run the final BubbleMap analysis, we used a total of 24 selected gene sets (**Supplementary Data 2**)

Genes (70): AASS ACTR3B ADAMTS8 BCL2 BRINP3 CAMK2A CBLN4 CCL3L1 CCND3 CCR10 CDC45 CHD2 COMMD10 COPS8 DDAH2 DIO2 EFNA5 ENPP2 FEZ1 GARIN1B GOLGA2 GPRC5B GPT2 GRK4 H2AC21 H4C2 HAND2 HDAC1 HNRNPDL HOXB1 HOXD4 HSP90AA1 INPP5B KIAA1191 KLF13 LEPROTL1 LTBP3 MNDA MSH6 MTFR1L NID1 NUCLEOLIN NUDT11 NUFIP1 NUP62 OR6C65 PCOLCE2 PDE4A PLK2 PPEF1 PRR16 PSMA5 PTGER4 RCN2 RPS19 SERPINE1 SGK3 SLC12A9 SLC9A5 TAB3 TIMP4 TIRAP TKFC TLN1 TNFSF13B TNFSF14 UBE4A USP2 WFS1 YIPF1
Column: EMS117977-supplement-Supplementary_Data2.xlsx-6235_preselected_GeneSets-Unnamed_717
Caption: run the final BubbleMap analysis, we used a total of 24 selected gene sets (**Supplementary Data 2**)

Genes (73): ADCK1 ALG1 ANKRD54 ARMC10 ARRB2 ARRDC4 BRCA2 BZW2 CAPZA1 CCBE1 CCL4 CISD2 CNFN COL4A6 COPRS CPT2 CREM CSF1 EFNA4 EIF2B3 EXTL2 FGB FOXO1 GABRA5 GCDH GJC1 HOXB8 INPP5F ITGB7 KDM1A LDHAL6B LIPT1 LRRC17 LURAP1L MBL2 MMP19 MPL MTSS1 NGFR OR2B11 PDE6D PGRMC1 PLB1 PLK3 POLDIP2 POP7 PRKCA PSMA5 PSMD4 PTGER3 RPL32 RUFY1 S100A9 SCG3 SELENOS SLC16A10 SLC25A36 SLC38A1 SLC4A7 SLC6A1 SNTG2 SNX5 SPEG SREBF2 SRSF1 TFAP2A TGFBR1 TIMP2 TLE1 TNFSF14 UGP2 VAMP3 WDCP
Column: EMS117977-supplement-Supplementary_Data2.xlsx-6235_preselected_GeneSets-Unnamed_718
Caption: run the final BubbleMap analysis, we used a total of 24 selected gene sets (**Supplementary Data 2**)

Genes (73): ADD3 ARHGAP21 C8B CAPN3 CCL1 CCL5 CD320 CD59 CD93 CDH13 CLEC4C COL4A5 CUEDC1 CUTC EBNA1BP2 EDN3 EEF2 EXOSC3 FEZF2 FOLR1 FOXRED2 GLP1R GPR101 GRIA1 HEXA HOXA11 HPS5 INKA1 KIAA1549L LAD1 LAMP2 LGALS9 LIPG MAPT MAVS MICAL2 MIF MRPL54 MT2A MYH9 MZT2B NDUFB8 OXR1 P4HA1 PAIP1 PDZK1IP1 PLSCR3 PMVK POLR3C PTPRCAP RAB5A RALGDS RBM18 RIF1 RPL31 SESN3 SFPQ SLC39A7 SLC4A1 SLC5A6 SPHK1 STARD7 STMP1 TIMM10B TJP3 TMEM256 TNFSF15 TTC32 UMODL1 VAV1 VCAM1 XBP1 ZPLD1
Column: EMS117977-supplement-Supplementary_Data2.xlsx-6235_preselected_GeneSets-Unnamed_719
Caption: run the final BubbleMap analysis, we used a total of 24 selected gene sets (**Supplementary Data 2**)

Genes (74): ALG8 ALKBH4 BNIP3L CCL11 CCL7 CCZ1B CDC50A CEACAM20 CEACAM6 CHML CRK CSF3 DCHS1 DOLK DPP7 DUSP4 EFNB1 FMO2 GLB1 GM2A GMFB GSTO1 H2AC20 H3C7 HDAC11 HERC1 HOXB5 HOXB6 HS3ST3B1 IL18 KCNN4 KIF13B KISS1R LIF LLPH MCTS1 MMAB MSI2 MTG1 MYL12A NDUFB11 ODF1 OR2A4 OR7D4 PA2G4 PEA15 PKHD1 PKN1 PLD6 PLXNA1 POLR1C PPARGC1B PRKCB PRKCE PXK RAB11FIP5 RPL35 SCOC SLCO1B1 SLCO2B1 SMC3 SNTG1 SRD5A3 SRSF2 TAGLN TCN2 TIMP1 TLR7 TNFSF18 TNFSF4 TSPAN7 TTLL6 UAP1L1 VGF
Column: EMS117977-supplement-Supplementary_Data2.xlsx-6235_preselected_GeneSets-Unnamed_720
Caption: run the final BubbleMap analysis, we used a total of 24 selected gene sets (**Supplementary Data 2**)

Genes (72): ADAM15 ADARB1 ADK APOA2 ASB16 ASPHD1 BAK1 BCL2 CCL11 CCL13 CDO1 CFB CFI COX15 CTSA CXCL10 DACT1 DCX DEPTOR DLX3 DNAH2 DUOX2 ECE1 ELANE FGF7 GLI1 HERC5 HK2 HLA-C IVL KCNF1 LDHA MAP6 MCUB MMGT1 MNAT1 NDUFA2 NFIA NIPBL NUSAP1 OTUD5 PCP4 PDE6C PHB2 PIGF PLAAT3 PLXNB1 POLR2J PPM1H PPP1R14B PRAF2 RIPK2 RPS2 SERPINF1 SGIP1 SLC31A2 SNORC SOX3 SPDYC SUPT6H TAF11 TGM4 TJP2 TM7SF2 TNFSF4 TNNI2 TTPAL UCHL1 WBP1L WSB1 ZNF654 ZNF770
Column: EMS117977-supplement-Supplementary_Data2.xlsx-6235_preselected_GeneSets-Unnamed_721
Caption: run the final BubbleMap analysis, we used a total of 24 selected gene sets (**Supplementary Data 2**)

Genes (70): ACTL6B AKT1S1 ANGPT1 AOC3 ARF1 ARLN ARSD ATP5MF BTD CCL14 CCL16 CHAD CHCHD4 CLEC4F CMTR1 COA3 COL8A1 CRIPT CSE1L CYP1A2 CYP39A1 CYTL1 DAB2IP EDN3 EEF1A2 EPHA4 EYA2 FGF11 FRMD3 GADD45A GEMIN4 HPCAL4 HSPA1A IFIT5 KCNJ3 LGALS12 MCM3AP MLC1 MTHFD1L MYT1 OR10A3 P4HA2 PER2 PGLS PHYHIP PIGL PKP4 PMAIP1 PPP2R3C PRKCZ PTPN1 RAD51C RB1 RPS27A SGIP1 SH3BGRL2 SH3RF2 SLC17A5 SLC1A5 SOX5 TARBP2 TDRD3 TLR3 TMEM62 TNFSF8 TRAP1 TRPC4 ULBP1 ZFAND5 ZNF319
Column: EMS117977-supplement-Supplementary_Data2.xlsx-6235_preselected_GeneSets-Unnamed_722
Caption: run the final BubbleMap analysis, we used a total of 24 selected gene sets (**Supplementary Data 2**)

Genes (72): AANAT ACSM2A ADAM18 ADAMTS8 AGER APC ARHGAP4 B4GALT5 BAIAP2L2 C4A CASZ1 CCL15 CCL17 CHD4 COPB2 ECM1 EPO FLOT1 GEMIN6 GFRA1 GOLM1 GPC3 HLA-DRB5 HOXA10 HPS6 HSPA12B KLHL32 LDHB MAD2L1 MAP2K3 MORF4L2 MPO MRPL13 MSRB1 MT2A MYLK NDUFB6 NFIB NLRX1 NOD2 NUDCD1 OMA1 OPCML OR52N4 P2RY6 PDSS1 PGK2 POLL PTTG1IP RAB11B RAF1 RARA RHOA RPS6KC1 RXFP3 SGF29 SLC25A13 SLC6A20 SP1 SPECC1L STEAP3 STOML2 STRN3 STXBP2 TMEM108 TMEM39A TNFSF9 TRIAP1 UMOD UQCC2 ZBTB20 ZRANB1
Column: EMS117977-supplement-Supplementary_Data2.xlsx-6235_preselected_GeneSets-Unnamed_723
Caption: run the final BubbleMap analysis, we used a total of 24 selected gene sets (**Supplementary Data 2**)

Genes (71): ADGRB3 ANXA11 ARL16 ARPC4 ATAD3B CCL16 CCL19 CCR7 CEP55 CS DACT2 DEFB103B FGFR4 FHAD1 FOXO1 GABRA1 GBP7 GLE1 GRPEL1 HEBP2 HSF5 IL18R1 KCNS3 KDM3A LETMD1 LRP1 MAP1LC3B MDH1 MIMS1 NDUFAF2 NDUFAF7 NDUFB2 NOTCH1 OPCML PIK3R4 PIM2 PLCB3 PLK2 PLP1 POPDC2 PRL PRPF38A PSENEN RFTN1 RORA RPL28 RPN2 RPS7 RXFP4 SCO1 SELENOS SLC40A1 SMS SPDYA SPON1 SPOPL TBC1D5 TMEM132E TPM1 TPO TRAT1 TRIM3 TRIM37 TRPV6 UNC93B1 USP6 VAMP3 XRRA1 ZEB2 ZNF462 ZSWIM8
Column: EMS117977-supplement-Supplementary_Data2.xlsx-6235_preselected_GeneSets-Unnamed_724
Caption: run the final BubbleMap analysis, we used a total of 24 selected gene sets (**Supplementary Data 2**)

Genes (70): ACO1 ALOX12 CCL17 CCL20 CEP83 CIAO2A CLIC4 COBLL1 CPLX2 CREB5 CSTF2T CXCR5 DAB2 DAZAP2 DNAI7 ERG FGF7 FOXF1 GARNL3 GNA14 GPC5 GTF2A1 H4C4 HGFAC HNMT HOXA11 HS3ST3A1 IFNW1 IL6R IRF1 JUNB MACO1 MAPK15 MPLKIP MRPL49 NDRG4 NDUFA7 NOC2L NOG NSDHL OGT PAK2 PCF11 PCNA PER1 PIAS2 PIP4P1 PLA2G1B PLEKHH2 PORCN PPP1R14B PPP2CA PREX2 PYCARD RBMS3 RIOK2 RNFT1 RRP9 SLC1A3 SLC7A1 SSR4 ST8SIA2 TMEM163 TMPRSS6 UFM1 UNC45B VAT1 VEGFA VGLL3 ZSWIM8
Column: EMS117977-supplement-Supplementary_Data2.xlsx-6235_preselected_GeneSets-Unnamed_725
Caption: run the final BubbleMap analysis, we used a total of 24 selected gene sets (**Supplementary Data 2**)

Genes (71): ABCA12 AP5M1 ASAP3 ATF4 B3GALT2 BCLAF1 BRIP1 C1QB CCL18 CCL21 CD14 CD3E CDX2 CFL1 COL4A5 DISP1 DMTF1 DRG2 ENTPD2 EZH2 FAM131A GATA1 GJC1 HMOX1 HOXA3 HSD17B11 HTR2B HYAL1 JADE1 JPT1 KIT KLF1 LIMD1 LTB4R2 MAP1LC3B MAP4 MAPK7 MBL2 MC5R MRPL45 MTARC2 MYB MYRFL NELFE NEMP1 P2RY13 PAK6 PLAG1 PLEC PRORP PTGER3 REV3L RGS14 RPS14 RPS27A SEC62 SFTPD SHROOM1 SMARCC1 SMPD2 SPTY2D1 STOML2 SUMF1 TBC1D13 TBX2 TEX101 TMEM218 TRHR TYMS VEGFB VEGFC
Column: EMS117977-supplement-Supplementary_Data2.xlsx-6235_preselected_GeneSets-Unnamed_726
Caption: run the final BubbleMap analysis, we used a total of 24 selected gene sets (**Supplementary Data 2**)

Paper: PMC7610367 (part 32 of 42)
